Paper: PMC7393183
Source: Rummagene, which extracts columns of genes from supplementary tables. Genes are given as human symbols even where the study used another organism, and not in the table's order.

Column: jjaa020_suppl_supplementary_tables_1-3.docx-0-Supplementary_table_1_Sequence_of_the_primer_pairs_used_for_quantitative_PCR
Caption: Click here for additional data file
Genes (13): AQP7, AQP1, AQP3, AQP4, AQP6, AQP5, AQP10, AQP12A, AQP11, MIP, AQP8, AQP2, AQP9

Column: jjaa020_suppl_supplementary_tables_1-3.docx-2-AQP_gene
Caption: Click here for additional data file
Genes (11): AQP3, AQP4, AQP7, AQP2, AQP10, AQP1, AQP12A, AQP6, AQP5, AQP11, MIP
